Paper: PMC7498599 (part 8 of 24)
Source: Rummagene, which extracts columns of genes from supplementary tables. Genes are given as human symbols even where the study used another organism, and not in the table's order.

Column: 41467_2020_18508_MOESM11_ESM.xlsx-4cell_CTCF-Unnamed_2
Caption: they translocate into the nucleus at the early 1-cell stage in mice39 and the 4-to-**8**  Supplementary Data 8
Genes (1247): AAAS, ABCC1, ABCC10, ABCC5, ABCF1, ABCF3, ABHD1, ABHD11, ABL1, ABR, ABRAXAS1, ACACA, ACACB, ACBD4, ACBD5, ACBD6, ACHE, ACP7, ACTG2, ACTR8, ADAM8, ADAMTS9, ADAP2, ADARB2, ADCK1, ADCY2, ADRA1A, ADRA1D, AGFG1, AGPAT3, AIFM3, AIMP2, AK4, AKAP12, AKTIP, ALAD, ALDH3A2, ALDH7A1, ALG3, ALG5, ALKAL2, ALKBH1, ALKBH7, ALOXE3, AMD1, AMDHD1, AMMECR1, AMOTL2, AMZ2, ANAPC13, ANKRD13B, ANKRD40, ANKRD46, ANKRD50, ANKRD52, AP4B1, AP4E1, AP4M1, APBA1, APBB2, APLP2, ARB2A, ARF1, ARF6, ARHGAP39, ARHGEF12, ARHGEF17, ARHGEF38, ARHGEF39, ARHGEF4, ARHGEF40, ARHGEF7, ARID1B, ARID4B, ARL2, ARL4A, ARNT, ARPC5, ARRDC1, ART5, ASF1A, ASIC2, ATF3, ATG4D, ATL2, ATOSB, ATP5MJ, ATP5PF, ATP6V0D2, ATP6V1A, ATP8A2, ATXN1L, AURKAIP1, B3GALT4, B3GLCT, BANK1, BCAP31, BCKDK, BCL2L1, BCL6B, BCL7A, BCL7C, BCL9L, BCLAF3, BEND6, BEND7, BEST1, BEX1, BEX2, BHMT2, BIRC6, BLVRB, BMP3, BMPER, BNIP1, BRF2, BZW1, C11orf71, C17orf100, C1orf52, C3orf18, C7orf57, C9orf50, CA13, CA2, CACHD1, CACNB3, CAD, CADM1, CALB2, CALHM3, CALM2, CAMKMT, CAPZA2, CARM1, CARMIL2, CASP8, CASP9, CASZ1, CATSPERD, CAVIN3, CBL, CBLB, CBX5, CCDC126, CCDC142, CCDC167, CCDC182, CCDC3, CCDC59, CCDC63, CCDC71L, CCIN, CCL17, CCL24, CCT6A, CD244, CD2BP2, CDC37, CDC42, CDC42BPG, CDC42EP2, CDC42EP4, CDC42SE2, CDC6, CDC73, CDH6, CDK13, CDK14, CDK19, CDK2AP1, CDK6, CDKAL1, CDON, CDS1, CEACAM4, CEBPD, CELF3, CEMIP2, CEP63, CERKL, CFAP276, CFAP97D1, CHAC2, CHCHD7, CHD1L, CHID1, CHODL, CHRM1, CHST2, CHSY3, CIB2, CIC, CLCN5, CLDN10, CLEC19A, CLINT1, CLSPN, CLTB, CMTM4, CNIH1, CNIH3, CNNM2, CNP, CNPPD1, COA7, COMMD1, COMT, COMTD1, COPB1, COPS7B, COQ10B, COX14, COX20, COX6A1, COXFA4L3, CPNE1, CPNE9, CPSF1, CPT1A, CRAT, CRISP2, CRTAC1, CRYBB2, CSK, CSNK1D, CST9L, CSTF2T, CTCFL, CTF1, CTNNBL1, CTSD, CTTN, CUX1, CWC15, CYB5A, CYBC1, CYP1B1, CYP24A1, CYP7B1, CYRIA, DBF4, DCAF10, DCAF12, DCAF12L2, DCAF15, DCAF17, DCHS2, DCLK2, DCTD, DCTN1, DDAH2, DDX20, DDX59, DEFB1, DEFB123, DEGS1, DEGS2, DENND1C, DES, DHRS7B, DHX34, DIABLO, DIP2B, DIP2C, DIPK2A, DKK2, DLEU7, DLK2, DMGDH, DMTN, DNAH11, DNAH2, DNAJB14, DNAJC16, DNASE2, DNM1, DNMT3B, DNPH1, DNTTIP2, DOP1A, DPH1, DPY19L1, DPY19L2, DPYSL3, DSEL, DTD1, DTWD1, DUOX1, DUOXA1, DUS1L, DUSP10, DYNC1LI2, ECHDC2, EEF1AKMT3, EEF1AKMT4, EFHC1, EFNB1, EFNB2, EGLN1, EGR4, EID2, EIF2AK3, EIF2B2, EIF3F, ELAVL3, ELF2, ELK3, ELL, ELOVL2, ELOVL7, EMC6, ENAH, ENOPH1, EP300, EPC1, EPHA4, EPHB3, EPN2, EPO, EPRS1, ERLEC1, ERRFI1, ESM1, ESS2, EWSR1, EXOSC10, EXOSC8, EXT2, EZR, F2R, FABP5, FADS3, FAM107A, FAM124A, FAM133B, FAM135B, FAM149A, FAM20A, FAM20C, FAM219B, FAM229A, FAM241B, FAM47E, FAM47E-STBD1, FAM78B, FAT4, FAXC, FBXL6, FBXO27, FBXO33, FBXO36, FBXO4, FBXO41, FBXW4, FBXW5, FDX1, FERMT3, FGF18, FGF20, FHIP1A, FHOD1, FHOD3, FIG4, FIS1, FITM2, FKBP1A, FKBP1C, FKBP2, FKBP8, FLAD1, FLVCR2, FMNL2, FNBP4, FOCAD, FOXE1, FOXG1, FOXO3, FOXRED1, FREM2, FRS3, FSCN1, FSTL1, FUT4, FXN, FXR2, FXYD7, FZD5, FZD8, G3BP1, GABBR2, GABPA, GADD45B, GALNT9, GANAB, GAR1, GAREM2, GAS2, GBX2, GCNT3, GGH, GGPS1, GHR, GIN1, GINS2, GINS4, GIT1, GKAP1, GLO1, GM2A, GMCL1, GMCL2, GMPS, GNA11, GOLGA2, GOLGA4, GOLGA5, GOLGA6A, GOLGA6B, GOLGA6C, GOLGA6D, GOLGA7B, GOLGA8A, GOLGA8B, GOLGA8F, GOLGA8G, GOLGA8H, GOLGA8J, GOLGA8K, GOLGA8M, GOLGA8N, GOLGA8O, GOLGA8Q, GOLGA8R, GOLGA8S, GOLGA8T, GP1BB, GPBP1, GPHN, GPR155, GPR37, GRAMD1C, GREM1, GRIA4, GRK4, GRK5, GSG1L, GSTM2, GSTM3, GSTM5, GTF2I, GUCY1A1, GUCY2D, GUSB, GVQW3, H3-3A, H3-3B, H3-5, HAUS7, HCRTR2, HEATR5A, HEMK1, HGH1, HHIP, HIC1, HIF3A, HIGD1C, HIGD2A, HIGD2B, HINT3, HLA-DMA, HMCN1, HNRNPA1, HNRNPDL, HNRNPH1, HNRNPLL, HOXA1, HOXA5, HOXB5, HOXB9, HOXC10, HPCA, HPCAL1, HPF1, HPS3, HPS6, HS3ST2, HS6ST3, HTT, HYI, IER5, IFFO2, IGBP1, IGBP1C, IGF1R, IGF2BP1, IGF2BP2, IKZF1, IL12B, INO80, INSIG1, INSRR, INTS10, INTS15, IRS2, ISOC1, ITGAV, ITGB5, ITPK1, ITPRIPL2, JADE1, JADE3, JAK1, JAM2, KATNBL1, KBTBD4, KCNA3, KCNA4, KCNC1, KCNIP3, KCNK13, KCNMB3, KCNQ3, KCTD15, KCTD5, KCTD8, KDM6B, KDM7A, KDR, KGD4, KHSRP, KIF20B, KITLG, KLC3, KLF14, KLF16, KLF4, KLHL10, KLHL12, KLHL29, KLHL40, KMT5C, KNL1, LAMC1, LAMC3, LARP1, LAT2, LATS1, LEMD3, LETMD1, LGI4, LIFR, LIMD1, LIMK2, LINGO1, LINGO3, LIPA, LLGL2, LMF2, LOC102724159, LOC114841035, LOC128125816, LOC730098, LONP1, LOXHD1, LPAR3, LPIN2, LPIN3, LRATD1, LRP1, LRRC10B, LRRC14B, LRRC55, LRRC59, LRWD1, LSG1, LTBP4, LUC7L, LY6G5C, LY6G6C, LY75, LY75-CD302, LYPD1, LZIC, LZTR1, MADCAM1, MAEA, MAGEB2, MAIP1, MAP1A, MAP2K2, MAP3K21, MAPK8, MAPK8IP3, MARCHF4, MARCKSL1, MARK3, MARK4, MAST3, MAT2B, MATCAP1, MB, MBP, MCEE, MCF2L2, MCFD2, MCM10, MCM7, MED15, MED31, MED4, MED6, MEGF10, MEI1, MEIOB, MEIS2, MESP2, METTL25, METTL8, MEX3B, MICAL1, MICAL2, MICU3, MIEN1, MIF, MISO1, MLXIP, MMAA, MOCS2, MOGS, MPHOSPH10, MPP7, MPST, MPZL3, MREG, MROH1, MRPL12, MRPL17, MRPL23, MRPL38, MRPL50, MRPS16, MRPS24, MSANTD3, MSRB3, MTMR7, MTRES1, MUC1, MUTYH, MXD1, MYO1D, MYO5A, MYO5B, MYOCD, N4BP2L2, NAA11, NAA20, NAA50, NAB1, NAMPT, NARS1, NBEAL1, NCAPD3, NCAPG, NCAPH2, NCOA2, NCOR1, NDRG4, NDUFA6, NDUFB2, NDUFB4, NDUFB7, NDUFS3, NECAB3, NECTIN2, NEGR1, NEIL2, NEK8, NELFA, NEMF, NEO1, NETO1, NEUROG1, NFATC1, NFATC2, NFIB, NFKB1, NFKB2, NFU1, NHEJ1, NHSL1, NHSL3, NICOL1, NID1, NIPBL, NIPSNAP2, NISCH, NMNAT1, NOC3L, NOG, NOL12, NOMO1, NOMO3, NOP14, NPC1, NPLOC4, NPM1, NPPB, NPR2, NPTX2, NPY, NR2F2, NR6A1, NRP1, NSFL1C, NSG1, NSUN3, NT5C3B, NTRK1, NUCKS1, NUP160, NWD2, NXNL2, NYAP1, OCRL, ODR4, OGDH, OR51B4, OSBPL6, OTX1, P2RX4, P4HA2, P4HB, PABPC4, PABPC4L, PAG1, PAIP1, PAPOLG, PAPSS1, PCBP2, PCBP3, PCDHGA11, PCDHGA12, PCED1A, PCGF3, PCIF1, PCNP, PCP4, PCSK7, PCTP, PDCD4, PDCL, PDE2A, PDE4A, PDE5A, PDHA1, PDIA4, PDS5B, PERM1, PEX26, PFKFB2, PFKFB3, PFKFB4, PFKM, PGAP2, PGM1, PGR, PHC3, PHF1, PHGDH, PHKG1, PHLPP1, PI4KB, PIAS3, PIGC, PIGL, PIGO, PIK3R5, PKP4, PLAG1, PLCD3, PLEKHG4, PLEKHH3, PLK2, PLK3, PLLP, PLPP5, PLPPR5, PLSCR3, PLXDC2, PLXNB2, PLXNB3, PM20D1, PMS2, PNMA8A, PNPLA6, POLR3B, POP7, POR, POU2AF2, POU4F2, PPIB, PPOX, PPP1R3B, PPP1R9A, PPP2R1A, PPP3R1, PPP4R3B, PPTC7, PRAM1, PRDM1, PRELID3A, PREP, PREPL, PRIM2, PRKAB1, PRKAG2, PRKCA, PRKD1, PRMT9, PRPF18, PRR14, PRR23A, PRR23B, PRR23C, PRR7, PRRG3, PRRX1, PRRX2, PSMA7, PSMB11, PSMB9, PSMD13, PSMD2, PSMD6, PTBP3, PTCH1, PTGR3, PTH2R, PTPA, PTPRN2, PUS7, PWP2, PWWP2A, PYGO1, QPCTL, RAB1B, RAB26, RAB27A, RAB2B, RAB31, RAB33B, RAB3A, RAB3IP, RAB40B, RAB4A, RABGGTA, RACK1, RAD18, RAD52, RAET1G, RAET1L, RALB, RALGAPA1, RAMP2, RANBP9, RAPGEF2, RAPGEFL1, RASEF, RASGEF1C, RASL12, RASSF9, RBBP6, RBM12, RBM15B, RBM7, RBPJL, RCAN1, RCC1, RCN1, RDM1, REEP3, REEP5, RELB, RELL1, REPIN1, RETREG2, REV1, REX1BD, REXO4, RFC4, RFX5, RGS16, RHBDD3, RHEB, RHOBTB1, RHOC, RHOF, RHOV, RHPN1, RIC8B, RILPL2, RIMS4, RIOX2, RIPK4, RNF135, RNF139, RNF14, RNF152, RNF214, RNF215, RNF217, RNF39, ROR2, RPGR, RPIA, RPL11, RPP14, RPP25, RPRD1B, RPS4X, RPS5, RPS9, RRAGC, RRP1, RRP15, RSAD1, RSBN1L, RUFY4, S100B, SAAL1, SAFB2, SAMD14, SAMD4A, SAMD4B, SAP25, SAP30L, SASH1, SBF2, SBNO2, SCAF11, SCAP, SCARA5, SCIN, SDHB, SEC22C, SEC31B, SELENOO, SELL, SEMA6D, SENP1, SEPTIN10, SERTAD4, SESN3, SETD3, SETX, SEZ6, SFRP4, SGSM2, SH3BGRL3, SH3GL1, SH3GLB1, SHCBP1L, SHISA6, SIRT3, SIRT6, SIX5, SLC11A2, SLC12A2, SLC12A9, SLC15A3, SLC1A2, SLC1A6, SLC22A3, SLC25A13, SLC25A31, SLC25A33, SLC25A36, SLC25A38, SLC25A40, SLC25A41, SLC25A5, SLC2A11, SLC2A4, SLC30A1, SLC35B2, SLC35E4, SLC35H1, SLC36A1, SLC36A4, SLC39A14, SLC39A7, SLC41A2, SLC4A7, SLC52A1, SLC52A2, SLC5A5, SLC6A5, SLC7A7, SLC9A5, SLIT2, SLITRK1, SMAGP, SMARCC2, SMC4, SMG7, SMG8, SMIM32, SNAPC4, SNCB, SNX19, SNX25, SNX30, SNX8, SOCS1, SOCS2, SOS1, SOX30, SP1, SP2, SPATA2, SPATA2L, SPIN1, SPMAP2L, SPOCD1, SPOCK1, SPP1, SPRED1, SPRY1, SPRYD7, SPSB4, SPTBN4, SRCIN1, SRGAP1, SRPRA, SRPX, SRSF11, SRSF9, SS18L1, SSH2, ST3GAL1, ST8SIA5, STAG2, STK10, STK39, STMN4, STN1, STOX1, STOX2, STXBP3, SUCLG2, SUFU, SULF2, SV2C, SWI5, SYBU, SYNM, SYPL2, SYT7, TACC1, TAF1B, TAFAZZIN, TAMM41, TAP1, TARBP1, TARDBP, TARS3, TATDN2, TAX1BP3, TBC1D2, TBC1D25, TBC1D30, TBCB, TBR1, TBX3, TCAF1, TCAF2, TCL1A, TDRD9, TEKT5, TEX55, TFAP2A, TFDP2, TFEB, THBD, THBS1, TIGD3, TIMM17A, TIMM22, TIPARP, TLCD1, TMCC2, TMED4, TMEFF2, TMEM132C, TMEM14A, TMEM165, TMEM179B, TMEM185B, TMEM191B, TMEM191C, TMEM215, TMEM231, TMEM270, TMEM45B, TMEM92, TMPO, TMPRSS12, TMTC2, TNFRSF21, TNNC1, TNNT3, TNPO1, TOM1L1, TOMM6, TOR1AIP2, TOX4, TP53BP2, TPBG, TPD52, TPD52L2, TPPP3, TPRG1L, TRABD2B, TRADD, TRAP1, TRAPPC14, TRAPPC5, TRIM28, TRIM34, TRIM36, TRIM52, TRIM6-TRIM34, TRIP11, TRIQK, TRMO, TRMT44, TRPC4AP, TSC22D2, TSC22D3, TSFM, TSPAN12, TSSK3, TSTD1, TTC34, TUFM, TUSC1, TUT4, TXNDC9, TYK2, TYW5, UACA, UBA3, UBASH3B, UBE2G1, UBE2K, UBE2V2, UBR3, UGDH, ULBP1, ULBP2, ULBP3, ULK1, UNC13B, UNC5C, UNC5CL, UPB1, UPK1A, UQCRC1, USB1, USP27X, USP4, UVSSA, VAMP8, VAV3, VCAN, VIPR1, VPS16, VPS26B, VPS37D, VPS4A, VSTM2L, VWA3B, WASHC2A, WASHC2C, WBP4, WDFY2, WDR1, WDR18, WDR7, WDR73, WDR81, WDR82, WDR83, WDR83OS, WDR87, WFDC6, WHRN, WLS, WNT11, WNT7B, WWC1, WWOX, XKRX, XYLB, YARS1, YARS2, YOD1, YWHAQ, YY1, ZBP1, ZBTB11, ZBTB39, ZBTB46, ZC3H10, ZC3H14, ZDHHC14, ZDHHC9, ZFP28, ZFX, ZFY, ZGLP1, ZIC2, ZNF182, ZNF212, ZNF3, ZNF304, ZNF335, ZNF341, ZNF367, ZNF438, ZNF503, ZNF521, ZNF532, ZNF582, ZNF593, ZNF667, ZNF687, ZNF706, ZNF738, ZNF746, ZNHIT1, ZNHIT2, ZNRF2, ZPBP, ZPR1, ZSWIM6

Column: 41467_2020_18508_MOESM11_ESM.xlsx-4cell_CTCF-Unnamed_3
Caption: they translocate into the nucleus at the early 1-cell stage in mice39 and the 4-to-**8**  Supplementary Data 8
Genes (1244): AAAS, ABCC1, ABCC10, ABCC5, ABCF1, ABCF3, ABHD1, ABHD11, ABL1, ABR, ABRAXAS1, ACACA, ACACB, ACBD4, ACBD5, ACBD6, ACHE, ACP7, ACTG2, ACTR8, ADAM8, ADAMTS9, ADAP2, ADARB2, ADCK1, ADCY2, ADRA1A, ADRA1D, AGFG1, AGPAT3, AIFM3, AIMP2, AK4, AKAP12, AKTIP, ALAD, ALDH3A2, ALDH7A1, ALG3, ALG5, ALKAL2, ALKBH1, ALKBH7, ALOXE3, AMD1, AMDHD1, AMMECR1, AMOTL2, AMZ2, ANAPC13, ANKRD13B, ANKRD40, ANKRD46, ANKRD50, ANKRD52, AP4B1, AP4E1, AP4M1, APBA1, APBB2, APLP2, ARB2A, ARF1, ARF6, ARHGAP39, ARHGEF12, ARHGEF17, ARHGEF38, ARHGEF39, ARHGEF4, ARHGEF40, ARHGEF7, ARID1B, ARID4B, ARL2, ARL4A, ARNT, ARPC5, ARRDC1, ART5, ASB3, ASF1A, ASIC2, ATF3, ATG4D, ATL2, ATOSB, ATP5MJ, ATP5PF, ATP6V0D2, ATP6V1A, ATP8A2, ATXN1L, AURKAIP1, B3GALT4, B3GLCT, BANK1, BCAP31, BCKDK, BCL2L1, BCL6B, BCL7A, BCL7C, BCL9L, BCLAF3, BEND6, BEND7, BEST1, BEX1, BEX2, BHMT2, BIRC6, BLVRB, BMP3, BMPER, BNIP1, BRF2, BZW1, C11orf71, C17orf100, C1orf52, C3orf18, C7orf57, C9orf50, CA13, CA2, CACHD1, CACNB3, CAD, CADM1, CALB2, CALHM3, CALM2, CAMKMT, CAPZA2, CARM1, CARMIL2, CASP8, CASP9, CASZ1, CATSPERD, CAVIN3, CBL, CBLB, CBX5, CCDC126, CCDC142, CCDC167, CCDC182, CCDC3, CCDC59, CCDC63, CCDC71L, CCIN, CCL17, CCL24, CCT6A, CD244, CD2BP2, CDC37, CDC42, CDC42BPG, CDC42EP2, CDC42EP4, CDC42SE2, CDC6, CDC73, CDH6, CDK13, CDK14, CDK19, CDK2AP1, CDK6, CDKAL1, CDON, CDS1, CEACAM4, CEBPD, CELF3, CEMIP2, CEP63, CERKL, CFAP276, CFAP97D1, CHAC2, CHCHD7, CHD1L, CHID1, CHN2, CHODL, CHRM1, CHST2, CHSY3, CIB2, CIC, CLCN5, CLDN10, CLEC19A, CLINT1, CLSPN, CLTB, CMTM4, CNIH1, CNIH3, CNNM2, CNP, CNPPD1, COA7, COMMD1, COMT, COMTD1, COPB1, COPS7B, COQ10B, COX14, COX20, COX6A1, COXFA4L3, CPNE1, CPNE9, CPSF1, CPT1A, CRAT, CRISP2, CRTAC1, CRYBB2, CSK, CSNK1D, CST9L, CSTF2T, CTCFL, CTF1, CTNNBL1, CTSD, CTTN, CUX1, CWC15, CYB5A, CYBC1, CYP1B1, CYP24A1, CYP7B1, CYRIA, DBF4, DCAF10, DCAF12, DCAF12L2, DCAF15, DCAF17, DCHS2, DCLK2, DCTD, DCTN1, DDAH2, DDX20, DDX59, DEFB1, DEFB123, DEGS1, DEGS2, DENND1C, DES, DHRS7B, DHX34, DIABLO, DIP2B, DIP2C, DIPK2A, DKK2, DLEU7, DLK2, DMGDH, DMTN, DNAH11, DNAH2, DNAJB14, DNAJC16, DNASE2, DNM1, DNMT3B, DNPH1, DNTTIP2, DOP1A, DPH1, DPY19L1, DPY19L2, DPYSL3, DSEL, DTD1, DTWD1, DUOX1, DUOXA1, DUS1L, DUSP10, DYNC1LI2, ECHDC2, EEF1AKMT3, EEF1AKMT4, EFHC1, EFNB1, EFNB2, EGLN1, EGR4, EID2, EIF2AK3, EIF2B2, EIF3F, ELAVL3, ELF2, ELK3, ELL, ELOVL2, ELOVL7, EMC6, ENAH, ENOPH1, EP300, EPC1, EPHA4, EPHB3, EPN2, EPO, EPRS1, ERLEC1, ERRFI1, ESM1, ESS2, EWSR1, EXOSC10, EXOSC8, EXT2, EZR, F2R, FABP5, FADS3, FAM107A, FAM124A, FAM133B, FAM135B, FAM149A, FAM20A, FAM20C, FAM219B, FAM229A, FAM241B, FAM47E, FAM47E-STBD1, FAM78B, FAT4, FAXC, FBXL6, FBXO27, FBXO33, FBXO36, FBXO4, FBXO41, FBXW4, FBXW5, FDX1, FERMT3, FGF18, FGF20, FHIP1A, FHOD1, FHOD3, FIG4, FIS1, FITM2, FKBP1A, FKBP1C, FKBP2, FKBP8, FLAD1, FLVCR2, FMNL2, FNBP4, FOCAD, FOXE1, FOXG1, FOXO3, FOXRED1, FREM2, FRS3, FSCN1, FSTL1, FUT4, FXN, FXR2, FXYD7, FZD5, FZD8, G3BP1, GABBR2, GABPA, GADD45B, GALNT9, GANAB, GAR1, GAREM2, GAS2, GBX2, GCNT3, GGH, GGPS1, GHR, GIN1, GINS2, GINS4, GIT1, GKAP1, GLO1, GM2A, GMCL1, GMCL2, GMPS, GNA11, GOLGA2, GOLGA4, GOLGA5, GOLGA6A, GOLGA6B, GOLGA6C, GOLGA6D, GOLGA7B, GOLGA8A, GOLGA8B, GOLGA8F, GOLGA8G, GOLGA8H, GOLGA8J, GOLGA8K, GOLGA8M, GOLGA8N, GOLGA8O, GOLGA8Q, GOLGA8R, GOLGA8S, GOLGA8T, GP1BB, GPBP1, GPHN, GPR155, GPR37, GRAMD1C, GREM1, GRIA4, GRK4, GRK5, GSG1L, GSTM2, GSTM3, GSTM5, GTF2I, GUCY1A1, GUCY2D, GUSB, GVQW3, H3-3A, H3-3B, H3-5, HAUS7, HCRTR2, HEATR5A, HEMK1, HGH1, HHIP, HIC1, HIF3A, HIGD1C, HIGD2A, HIGD2B, HINT3, HLA-DMA, HMCN1, HNRNPA1, HNRNPDL, HNRNPH1, HNRNPLL, HOXA1, HOXA5, HOXB5, HOXB9, HOXC10, HPCA, HPCAL1, HPF1, HPS3, HPS6, HS3ST2, HS6ST3, HTT, HYI, IER5, IFFO2, IGBP1, IGF1R, IGF2BP1, IGF2BP2, IKZF1, IL12B, INO80, INSIG1, INSRR, INTS10, INTS15, IRS2, ISOC1, ITGAV, ITGB5, ITPK1, ITPRIPL2, JADE1, JADE3, JAK1, JAM2, KATNBL1, KBTBD4, KCNA3, KCNA4, KCNC1, KCNIP3, KCNK13, KCNMB3, KCNQ3, KCTD15, KCTD5, KCTD8, KDM6B, KDM7A, KDR, KGD4, KHSRP, KIF20B, KITLG, KLC3, KLF14, KLF16, KLF4, KLHL10, KLHL12, KLHL29, KLHL40, KMT5C, KNL1, LAMC1, LAMC3, LARP1, LAT2, LATS1, LEMD3, LETMD1, LGI4, LIFR, LIMD1, LIMK2, LINGO1, LINGO3, LIPA, LLGL2, LMF2, LONP1, LOXHD1, LPAR3, LPIN2, LPIN3, LRATD1, LRP1, LRRC10B, LRRC14B, LRRC55, LRRC59, LRWD1, LSG1, LTBP4, LUC7L, LY6G5C, LY6G6C, LY75, LY75-CD302, LYPD1, LZIC, LZTR1, MADCAM1, MAEA, MAGEB2, MAIP1, MAP1A, MAP2K2, MAP3K21, MAPK8, MAPK8IP3, MARCHF4, MARCKSL1, MARK3, MARK4, MAST3, MAT2B, MATCAP1, MB, MBP, MCEE, MCF2L2, MCFD2, MCM10, MCM7, MED15, MED31, MED4, MED6, MEGF10, MEI1, MEIOB, MEIS2, MESP2, METTL25, METTL8, MEX3B, MICAL1, MICAL2, MICU3, MIEN1, MIF, MISO1, MLXIP, MMAA, MOCS2, MOGS, MPHOSPH10, MPP7, MPST, MPZL3, MREG, MROH1, MRPL12, MRPL17, MRPL23, MRPL38, MRPL50, MRPS16, MRPS24, MSANTD3, MSRB3, MTMR7, MTRES1, MUC1, MUTYH, MXD1, MYO1D, MYO5A, MYO5B, MYOCD, N4BP2L2, NAA11, NAA20, NAA50, NAB1, NAMPT, NARS1, NBEAL1, NCAPD3, NCAPG, NCAPH2, NCOA2, NCOR1, NDRG4, NDUFA6, NDUFB2, NDUFB4, NDUFB7, NDUFS3, NECAB3, NECTIN2, NEGR1, NEIL2, NEK8, NELFA, NEMF, NEO1, NETO1, NEUROG1, NFATC1, NFATC2, NFIB, NFKB1, NFKB2, NFU1, NHEJ1, NHSL1, NHSL3, NICOL1, NID1, NIPBL, NIPSNAP2, NISCH, NMNAT1, NOC3L, NOG, NOL12, NOMO1, NOMO2, NOMO3, NOP14, NPC1, NPLOC4, NPM1, NPPB, NPR2, NPTX2, NPY, NR2F2, NR6A1, NRP1, NSFL1C, NSG1, NSUN3, NT5C3B, NTRK1, NUCKS1, NUP160, NWD2, NXNL2, NYAP1, OCRL, ODR4, OGDH, OR51B4, OSBPL6, OTX1, P2RX4, P4HA2, P4HB, PABPC4, PABPC4L, PAG1, PAIP1, PAPOLG, PAPSS1, PCBP2, PCBP3, PCDHGA11, PCDHGA12, PCED1A, PCGF3, PCIF1, PCNP, PCP4, PCSK7, PCTP, PDCD4, PDCL, PDE2A, PDE4A, PDE5A, PDHA1, PDIA4, PDS5B, PERM1, PEX26, PFKFB2, PFKFB3, PFKFB4, PFKM, PGAP2, PGM1, PGR, PHC3, PHF1, PHGDH, PHKG1, PHLPP1, PI4KB, PIAS3, PIGC, PIGL, PIGO, PIK3R5, PKP4, PLAG1, PLCD3, PLEKHG4, PLEKHH3, PLK2, PLK3, PLLP, PLPP5, PLPPR5, PLSCR3, PLXDC2, PLXNB2, PLXNB3, PM20D1, PMS2, PNMA8A, PNPLA6, POLR3B, POP7, POR, POU2AF2, POU4F2, PPIB, PPOX, PPP1R3B, PPP1R9A, PPP2R1A, PPP3R1, PPP4R3B, PPTC7, PRAM1, PRDM1, PRELID3A, PREP, PREPL, PRIM2, PRKAB1, PRKAG2, PRKCA, PRKD1, PRMT9, PRPF18, PRR14, PRR23A, PRR23B, PRR23C, PRR7, PRRG3, PRRX1, PRRX2, PSMA7, PSMB11, PSMB9, PSMD13, PSMD2, PSMD6, PTBP3, PTCH1, PTGR3, PTH2R, PTPA, PTPRN2, PUS7, PWP2, PWWP2A, PYGO1, QPCTL, RAB1B, RAB26, RAB27A, RAB2B, RAB31, RAB33B, RAB3A, RAB3IP, RAB40B, RAB4A, RABGGTA, RACK1, RAD18, RAD52, RAET1G, RAET1L, RALB, RALGAPA1, RAMP2, RANBP9, RAPGEF2, RAPGEFL1, RASEF, RASGEF1C, RASL12, RASSF9, RBBP6, RBM12, RBM15B, RBM7, RBPJL, RCAN1, RCC1, RCN1, RDM1, REEP3, REEP5, RELB, RELL1, REPIN1, RETREG2, REV1, REX1BD, REXO4, RFC4, RFX5, RGS16, RHBDD3, RHEB, RHOBTB1, RHOC, RHOF, RHOV, RHPN1, RIC8B, RILPL2, RIMS4, RIOX2, RIPK4, RNF135, RNF139, RNF14, RNF152, RNF214, RNF215, RNF217, RNF39, ROR2, RPGR, RPIA, RPL11, RPP14, RPP25, RPRD1B, RPS4X, RPS5, RPS9, RRAGC, RRP1, RRP15, RSAD1, RSBN1L, RUFY4, S100B, SAAL1, SAFB2, SAMD14, SAMD4A, SAMD4B, SAP25, SAP30L, SASH1, SBF2, SBNO2, SCAF11, SCAP, SCARA5, SCIN, SDHB, SEC22C, SEC31B, SELENOO, SELL, SEMA6D, SENP1, SEPTIN10, SERTAD4, SESN3, SETD3, SETX, SEZ6, SFRP4, SGSM2, SH3BGRL3, SH3GL1, SH3GLB1, SHCBP1L, SHISA6, SIRT3, SIRT6, SIX5, SLC11A2, SLC12A2, SLC12A9, SLC15A3, SLC1A2, SLC1A6, SLC22A3, SLC25A13, SLC25A31, SLC25A33, SLC25A36, SLC25A38, SLC25A40, SLC25A41, SLC25A5, SLC2A11, SLC2A4, SLC30A1, SLC35B2, SLC35E4, SLC35H1, SLC36A1, SLC36A4, SLC39A14, SLC39A7, SLC41A2, SLC4A7, SLC52A1, SLC52A2, SLC5A5, SLC6A5, SLC7A7, SLC9A5, SLIT2, SLITRK1, SMAGP, SMARCC2, SMC4, SMG7, SMG8, SMIM32, SNAPC4, SNCB, SNX19, SNX25, SNX30, SNX8, SOCS1, SOCS2, SOS1, SOX30, SP1, SP2, SPATA2, SPATA2L, SPIN1, SPMAP2L, SPOCD1, SPOCK1, SPP1, SPRED1, SPRY1, SPRYD7, SPSB4, SPTBN4, SRCIN1, SRGAP1, SRPRA, SRPX, SRSF11, SRSF9, SS18L1, SSH2, ST3GAL1, ST8SIA5, STAG2, STK10, STK39, STMN4, STN1, STOX1, STOX2, STXBP3, SUCLG2, SUFU, SULF2, SV2C, SWI5, SYBU, SYNM, SYPL2, SYT7, TACC1, TAF1B, TAMM41, TAP1, TARBP1, TARDBP, TARS3, TATDN2, TAX1BP3, TBC1D2, TBC1D25, TBC1D30, TBCB, TBR1, TBX3, TCAF1, TCAF2, TCL1A, TDRD9, TEKT5, TEX55, TFAP2A, TFDP2, TFEB, THBD, THBS1, TIGD3, TIMM17A, TIMM22, TIPARP, TLCD1, TMCC2, TMED4, TMEFF2, TMEM132C, TMEM14A, TMEM165, TMEM179B, TMEM185B, TMEM191B, TMEM191C, TMEM215, TMEM231, TMEM270, TMEM45B, TMEM92, TMPO, TMPRSS12, TMTC2, TNFRSF21, TNNC1, TNNT3, TNPO1, TOM1L1, TOMM6, TOR1AIP2, TOX4, TP53BP2, TPBG, TPD52, TPD52L2, TPPP3, TPRG1L, TRABD2B, TRADD, TRAP1, TRAPPC14, TRAPPC5, TRIM28, TRIM34, TRIM36, TRIM52, TRIM6-TRIM34, TRIP11, TRIQK, TRMO, TRMT44, TRPC4AP, TSC22D2, TSC22D3, TSFM, TSPAN12, TSSK3, TSTD1, TTC34, TUFM, TUSC1, TUT4, TXNDC9, TYK2, TYW5, UACA, UBA3, UBASH3B, UBE2G1, UBE2K, UBE2V2, UBR3, UGDH, ULBP1, ULBP2, ULBP3, ULK1, UNC13B, UNC5C, UNC5CL, UPB1, UPK1A, UQCRC1, USB1, USP27X, USP4, UVSSA, VAMP8, VAV3, VCAN, VIPR1, VPS16, VPS26B, VPS37D, VPS4A, VSTM2L, VWA3B, WASHC2A, WASHC2C, WBP4, WDFY2, WDR1, WDR18, WDR7, WDR73, WDR81, WDR82, WDR83, WDR83OS, WDR87, WFDC6, WHRN, WLS, WNT11, WNT7B, WWC1, WWOX, XKRX, XYLB, YARS1, YARS2, YOD1, YWHAQ, YY1, ZBP1, ZBTB11, ZBTB39, ZBTB46, ZC3H10, ZC3H14, ZDHHC14, ZDHHC9, ZFP28, ZFX, ZFY, ZGLP1, ZIC2, ZNF182, ZNF212, ZNF3, ZNF304, ZNF335, ZNF341, ZNF367, ZNF438, ZNF503, ZNF521, ZNF532, ZNF582, ZNF593, ZNF667, ZNF687, ZNF706, ZNF738, ZNF746, ZNHIT1, ZNHIT2, ZNRF2, ZPBP, ZPR1, ZSWIM6

Column: 41467_2020_18508_MOESM11_ESM.xlsx-4cell_NFkB-Unnamed_1
Caption: they translocate into the nucleus at the early 1-cell stage in mice39 and the 4-to-**8**  Supplementary Data 8
Genes (1317): AAK1, AAMDC, ABCE1, ABCG2, ABHD17B, ACACA, ACBD5, ACER3, ACHE, ACO2, ACTA2, ACTG2, ACTR1A, ACTR2, ADAM10, ADAM8, ADAMTS1, ADAMTS2, ADAMTS3, ADAMTS5, ADAP2, ADCY9, ADGRL1, ADM, ADNP2, ADPRH, AFAP1, AFF1, AFF2, AGBL3, AGBL5, AGPAT4, AGPAT5, AGRN, AGXT2, AHCYL2, AHR, AIFM3, AIG1, AIP, AJM1, ALAD, ALDH1A2, ALDH1A3, ALDOB, ALG11, ALG3, ALKAL2, ALKBH5, ALS2CL, ALX1, AMER1, AMMECR1L, ANAPC10, ANAPC11, ANKRD10, ANKRD63, ANKRD66, ANO4, ANTXR2, AP3B1, APBB2, APCDD1, APIP, AREL1, ARF4, ARF5, ARFGAP1, ARHGAP21, ARHGEF38, ARHGEF40, ARHGEF5, ARHGEF7, ARID1B, ARID2, ARIH2, ARL1, ARL13B, ARL14, ARMC1, ARMH4, ARPC5, ARPIN, ARRB2, ARSJ, ARSK, ASIC2, ASPG, ATAT1, ATE1, ATF5, ATG16L2, ATP6V0D2, ATP6V1A, ATPAF1, ATRIP, ATXN2, ATXN2L, AZIN1, B4GALNT1, B4GALNT3, B4GALT4, BACE2, BACH1, BARX2, BAZ1A, BAZ2A, BCAR1, BCL2A1, BCL2L1, BCL2L11, BCL3, BCORL1, BECN1, BEND3, BEND6, BHMT2, BIVM, BLOC1S1, BLOC1S4, BMI1, BMP3, BMS1, BRAF, BRK1, BRMS1, BRPF1, BRPF3, BRWD1, C1QBP, C1QL3, C8B, CA11, CA7, CA8, CAB39, CABCOCO1, CACHD1, CACNA2D3, CACTIN, CALCB, CAMK1, CAMKK2, CAMKMT, CAMSAP2, CANT1, CAPN1, CAPN3, CAPN7, CAPZA1, CARD14, CASP6, CAST, CAVIN1, CBLB, CBLIF, CBLL1, CBLN4, CBX3, CBY1, CCDC102A, CCDC185, CCDC186, CCDC3, CCDC60, CCDC63, CCDC82, CCDC85C, CCDC90B, CCDC93, CCHCR1, CCL24, CCNB1IP1, CCNF, CCNO, CCSAP, CCSER1, CD164, CD40, CD44, CD9, CDADC1, CDC14A, CDC14B, CDC20B, CDC25A, CDC27, CDC7, CDCA5, CDH10, CDK12, CDK13, CDKL5, CDNF, CELF6, CENPL, CERT1, CETN2, CFAP97D1, CFTR, CHAC1, CHCHD5, CHD4, CHERP, CHL1, CHMP1A, CHMP4A, CHP2, CHST7, CHSY3, CIART, CILP2, CKLF, CLCN5, CLIC4, CLIP4, CLOCK, CMC1, CNKSR2, CNNM1, CNOT1, CNOT10, CNPPD1, COA4, COA6, COBL, COG4, COL15A1, COL27A1, COL5A3, COMMD4, COMMD7, COMTD1, COQ10B, COQ9, COX16, COX20, COX7A2L, COX8A, CPA5, CPED1, CPNE6, CPPED1, CPSF1, CROT, CRY1, CSNK2A1, CSTF2T, CTSZ, CTTNBP2NL, CWC25, CXCL3, CYB561D2, CYFIP1, CYLD, CYP26C1, CYS1, DAB1, DAB2, DACH1, DACT1, DAG1, DALRD3, DAP3, DARS1, DARS2, DAZAP2, DAZL, DBF4B, DCLK2, DCP1B, DCTPP1, DDAH1, DDX24, DDX25, DDX31, DDX3X, DDX6, DECR2, DEGS1, DENND2C, DEPDC7, DEUP1, DGKG, DIDO1, DIMT1, DKK2, DLC1, DLST, DMAC2L, DMGDH, DMRT1, DMTN, DMXL2, DNA2, DNAH11, DNAI1, DNAJA4, DNAJC21, DNMT3B, DR1, DRC10, DSG4, DTNB, DUOX1, DUOXA1, DUSP3, DYNC1H1, DYNC2I1, DYNLL1, DYNLT3, DYNLT5, E2F6, ECE2, EDEM3, EDIL3, EEF1A1, EEF1B2, EI24, EID1, EIF2B3, EIF3A, EIF3E, EIF3J, EIF4A3, EIF4G2, EIF4G3, EIF5, EIF5A, ELAC2, ELL2, ELMOD2, ELOA, ELOVL4, EMC9, EML2, ENO2, ENO3, ENO4, ENOX2, ENTPD4, ENTPD7, EPB41L2, EPB41L4A, EPC1, EPHA2, ERCC3, ERCC6L, ERCC8, ERP44, ETF1, ETNPPL, EXD3, EXOSC10, EXT1, F2R, F2RL1, FAIM, FAM135B, FAM13C, FAM162A, FAM171A1, FAM184A, FAM193B, FAM20A, FAM20B, FAM229A, FAM237B, FAM53C, FAM78B, FAM8A1, FANCD2OS, FAS, FAT1, FAT4, FBF1, FBLN1, FBN2, FBXL19, FCF1, FDX1, FERD3L, FGD1, FHOD3, FICD, FIP1L1, FLAD1, FLI1, FLYWCH1, FLYWCH2, FNIP2, FOXG1, FOXJ2, FOXL2, FOXN4, FOXO1, FOXP4, FPGS, FRAT1, FREM2, FRZB, FUT4, FUZ, FXYD5, FZD8, GABRA1, GABRB3, GABRE, GADD45B, GALNT2, GAPDHS, GAR1, GAREM1, GARIN1A, GATA4, GBA2, GBA3, GFI1, GFPT1, GGNBP2, GID8, GIMAP5, GJD2, GK, GLI4, GLRX3, GLUD1, GMFB, GNG4, GNL1, GOLGA7B, GOLPH3, GPAM, GPATCH2, GPBP1, GPC6, GPHN, GPR135, GPR151, GPR176, GPR37, GPR6, GRHL2, GRIN1, GRK3, GRK5, GRM7, GSG1L, GSPT2, GSTZ1, GTF3C4, GTSE1, GUCY1A1, H1-2, H2AC25, H2BC26, HAND2, HCN2, HCN4, HCST, HDGFL3, HDLBP, HECA, HECTD3, HELB, HERC3, HES1, HEY2, HFM1, HHIP, HIP1R, HIRIP3, HIVEP3, HJURP, HK1, HLTF, HMBOX1, HMBS, HMGN4, HNRNPA2B1, HNRNPR, HNRNPUL2, HPCA, HPS3, HS3ST2, HS6ST1, HSP90AB1, HSPA12A, HSPA1A, HSPA1L, HTR1B, ICAM1, ICAM5, IDE, IER2, IFFO2, IFNGR1, IFNLR1, IFT22, IFT70A, IGF2BP1, IGF2BP2, IGFLR1, IGSF9, IKBIP, IL10RB, IL17RC, IL20RA, IL4R, INA, INO80E, INSL6, INSYN1, INSYN2A, INTS9, INVS, IP6K2, IRF5, IRX5, IRX6, ISYNA1, ITGA2, IZUMO1, JAK2, JAKMIP2, JCAD, JMJD1C, JMY, JRKL, JUND, KANSL1, KAT2B, KAZALD1, KBTBD13, KCNIP3, KCNJ3, KCNMA1, KCNMB4, KCTD10, KCTD12, KDM3B, KDM6A, KDM7A, KDM8, KDR, KIAA1549, KIF13A, KIF5C, KLC2, KLF16, KLF3, KLHDC1, KLHL24, KLHL27, KLHL40, KMT5A, KNL1, KRCC1, KRT18, KYAT3, KYNU, L2HGDH, LAMTOR4, LARGE1, LCLAT1, LGALSL, LGR4, LHFPL5, LIMD1, LIMS2, LMBRD1, LMF1, LNPEP, LPGAT1, LRCH3, LRCOL1, LRRC10B, LRRC32, LRRC49, LRRC55, LRRC72, LRRCC1, LRRIQ1, LSM6, LTO1, LYSMD4, LYZL6, LZIC, MAGI3, MAN1A1, MANBA, MAOA, MAP10, MAP2K1, MAP2K6, MAP3K1, MAP3K11, MAP3K14, MAP4K3, MAPK15, MAPK4, MAPKBP1, MARCHF6, MARK2, MBTD1, MC4R, ME2, ME3, MED15, MED16, MED21, MEGF10, MEGF11, METAP2, METTL18, METTL21A, MFAP3L, MFF, MFSD12, MGRN1, MICAL1, MID1IP1, MIMS1, MIOS, MISP3, MKNK2, MLEC, MLH3, MLLT1, MLYCD, MMAB, MMACHC, MMP25, MMP8, MMS22L, MOB3B, MOGS, MORC3, MORN1, MRPL17, MRPS18B, MRRF, MT2A, MTCH2, MTERF2, MTFR2, MTHFD2, MTHFS, MTHFSD, MTR, MTSS1, MTX2, MUC1, MVK, MXD1, MYF5, MYL12B, MYL6B, MYO3A, MYOZ1, NAA15, NAA20, NAA50, NAAA, NAALAD2, NAB2, NAIF1, NCAPG, NDRG1, NDUFA13, NDUFAF2, NDUFS1, NEFH, NEFM, NEGR1, NEIL1, NEK8, NEK9, NELL2, NEO1, NET1, NETO1, NEURL4, NEUROG2, NFIC, NFIX, NFKB2, NFKBID, NFKBIE, NFXL1, NFYA, NID1, NIN, NIPA2, NIPAL2, NIPSNAP1, NKRF, NKX3-1, NLRC5, NMNAT1, NOC3L, NOSTRIN, NOVA1, NPC1, NPDC1, NPFFR2, NPL, NPLOC4, NPM1, NPM2, NPPB, NQO1, NR2F1, NR3C2, NR4A1, NRF1, NRG1, NRG3, NRG4, NRK, NRTN, NRXN1, NSDHL, NTRK2, NUDT12, NUDT16L1, NUDT21, NUP62, NVL, OARD1, OBI1, ODAD1, OGFOD1, OOEP, OPTN, OR5C1, OR6A2, ORC3, OTX1, P2RX5, P3H1, PAAF1, PABPC1, PABPC4, PABPC4L, PAIP2, PAK1, PAK4, PALM2AKAP2, PANK1, PAPSS1, PARD6B, PARP14, PARP6, PARP8, PAWR, PCDHGC3, PCMTD1, PCNX3, PCSK2, PCYT1A, PDCD10, PDE6D, PDHX, PDLIM5, PDZD2, PEX12, PEX14, PFKP, PFN1, PGAM5, PGM1, PGR, PHACTR3, PHB1, PHC1, PHF11, PHF5A, PHLDA1, PHLPP2, PI4KB, PICK1, PIEZO2, PIGO, PIK3C2A, PIK3R3, PIP4K2A, PIP5KL1, PITX3, PJVK, PKD2, PKIG, PLCD4, PLCG1, PLEKHF1, PLEKHO2, PLIN2, PLPPR5, PLSCR2, PLXDC1, PLXND1, PNPO, POC1B, PODN, POGLUT2, POLD1, POLDIP3, POLE2, POLI, POLK, POLN, POLR1A, POLR2G, POM121L2, POPDC1, PPARA, PPIC, PPIL6, PPP1R10, PPP1R13B, PPP1R15A, PPP1R1C, PPP2CA, PPP2R1A, PPP2R2A, PPP2R5E, PPP3CC, PPP4R3C, PPP6R3, PPT2, PPTC7, PRDM11, PRDM4, PRDM5, PRDX5, PREPL, PRKAA1, PRKACB, PRKAR2A, PRKCI, PRKRA, PRKRIP1, PRMT1, PRMT3, PROSER3, PROX1, PRR11, PRR3, PRR7, PRRG3, PRTG, PSENEN, PSMA4, PSMA5, PSMD2, PSMD6, PSME1, PSME3IP1, PTBP3, PTCD3, PTGES2, PTGES3, PTGFR, PTGR2, PTGS2, PTMS, PTPRA, PTPRR, PTPRZ1, PXMP4, QDPR, QSER1, RAB32, RAB3GAP2, RAB42, RAB5A, RABL2B, RAD18, RAD51, RAI14, RAPGEFL1, RARS2, RASGRF1, RASGRP2, RASL11B, RBBP4, RBBP6, RBFOX2, RBIS, RBL1, RBM18, RBM20, RBM43, RBM45, RBM6, RBMS1, RBP7, RBPJ, RCAN2, RCN2, RDX, REC114, REEP2, RELA, RER1, RETREG2, RGP1, RGS17, RHOG, RHPN1, RIBC1, RIMS2, RIOK1, RIPOR1, RMP64, RNF13, RNF130, RNF139, RNF175, RNF2, RNF20, RNF26, RNMT, RORA, RPAP1, RPL18, RPL22L1, RPL24, RPL5, RPRML, RPS19, RPS26, RPS6KB2, RRAGA, RRAS, RRM2, RSF1, RSL1D1, RSPO3, RSPRY1, RTCB, RTKN, RTKN2, RTN4, RUNX1T1, RWDD3, SAMD12, SAMD15, SAMD4A, SAMD5, SASH1, SAV1, SCAI, SCAND1, SCARA3, SCCPDH, SCGB1A1, SCHIP1, SCMH1, SCUBE1, SEC31B, SELENOO, SEMA4C, SENP7, SEPTIN11, SEPTIN2, SEPTIN8, SERINC5, SERPINB10, SERPINI1, SERTAD4, SESTD1, SETD3, SETDB1, SFPQ, SFSWAP, SFXN1, SFXN2, SFXN3, SFXN4, SGMS2, SGPL1, SH3BP4, SH3GL3, SH3GLB1, SH3KBP1, SHANK2, SHC3, SHD, SHLD2, SHROOM1, SHROOM2, SIK2, SIRT1, SIRT4, SIRT5, SIVA1, SIX5, SKA2, SKIL, SLC17A5, SLC19A3, SLC1A2, SLC1A6, SLC22A4, SLC25A12, SLC25A15, SLC25A25, SLC25A29, SLC25A4, SLC27A4, SLC2A8, SLC30A1, SLC35B3, SLC35D3, SLC35F3, SLC35G2, SLC38A4, SLC38A9, SLC41A2, SLC43A1, SLC5A8, SLC5A9, SLC6A14, SLC6A17, SLC6A5, SLC7A5, SLCO3A1, SLCO5A1, SLF2, SLIT2, SMAD3, SMAD4, SMARCA2, SMARCA4, SMARCD2, SMARCD3, SMC1A, SMG8, SMIM19, SMNDC1, SMPD2, SMTN, SNAP25, SNAPC4, SNRNP40, SNX12, SNX33, SOCS2, SOS1, SOWAHB, SOX15, SOX30, SPAG7, SPATA17, SPATA24, SPDL1, SPHK2, SPIN2B, SPO11, SPPL2A, SPRY1, SPTBN1, SQSTM1, SRP14, SRRM2, SRSF12, SRSF5, SRSF6, SRSF9, SSB, SSR2, ST13, ST3GAL1, ST6GAL2, ST7L, ST8SIA1, ST8SIA2, ST8SIA5, STBD1, STEAP3, STK24, STK26, STK33, STK38, STN1, STOX2, STRADA, STT3B, STX11, STX3, STX5, STXBP5, STYX, SUMF1, SUMO2, SUPT16H, SUSD1, SUSD4, SUZ12, SV2B, SYBU, SYCP3, SYDE1, SYF2, SYNGR4, SYNM, SYT10, SYT6, TACC1, TAF10, TAF4B, TAGLN3, TAOK1, TAPBP, TAT, TBC1D12, TBC1D13, TBCE, TBPL1, TBR1, TCEANC2, TCERG1, TCF19, TDRD6, TDRD7, TEKT5, TENT4B, TENT5B, TET3, TFB1M, TFEC, TGFB1, TGIF1, THAP10, THAP8, THAP9, THBD, THOC1, TIAL1, TIMCC, TIMM10, TIMM22, TJP2, TJP3, TKFC, TLCD1, TLCD3A, TM6SF1, TM9SF1, TM9SF2, TMCC3, TMED8, TMEM130, TMEM131, TMEM132B, TMEM132C, TMEM143, TMEM151A, TMEM170A, TMEM209, TMEM214, TMEM266, TMEM59, TMEM64, TMEM92, TMOD2, TNFAIP3, TNFRSF10D, TNRC6C, TOB1, TOLLIP, TOM1, TOR1AIP1, TOX3, TP73, TPD52, TPRN, TRAF6, TRAPPC3, TRAPPC5, TRARG1, TREM2, TRIM21, TRIM24, TRIM27, TRIM4, TRIM41, TRIM45, TRIM47, TRIQK, TRMT10C, TRMT112, TRNAU1AP, TRNT1, TRPC1, TRPM7, TSC22D2, TSLIG1, TSPAN15, TSPAN19, TSPAN5, TSPAN9, TSSK3, TTC21B, TTC27, TTC39A, TTC8, TTC9, TTC9C, TTI2, TTL, TUB, TUBB6, TUT4, TXLNA, UACA, UBC, UBE2G2, UBE2T, UBE3B, UBR1, UBR2, UCP2, UPF3B, UQCRC1, URGCP, USP14, USP24, USP43, USP48, UST, UTP14A, UTP18, VAMP4, VBP1, VCF1, VCPKMT, VEZF1, VPS13C, VPS33B, VPS41, VRK3, VRTN, VTI1B, WARS2, WBP4, WDR20, WDR37, WDR4, WDR45B, WDR5, WDR59, WDR5B, WDR82, WDR83, WDR83OS, WEE2, WIPF1, WLS, WNK2, WRAP73, WWC1, WWC2, XPNPEP3, XRCC5, YARS1, YARS2, YEATS4, YES1, YIF1A, YWHAQ, ZBTB3, ZBTB8A, ZC3H12C, ZC3H14, ZC3H18, ZC3H6, ZCCHC12, ZCCHC17, ZCCHC3, ZDHHC8, ZDHHC9, ZEB1, ZEB2, ZFHX3, ZFP30, ZFP64, ZFP69, ZFPL1, ZFYVE9, ZGLP1, ZIC2, ZMYM2, ZMYM5, ZNF132, ZNF140, ZNF174, ZNF180, ZNF197, ZNF212, ZNF213, ZNF268, ZNF292, ZNF304, ZNF318, ZNF408, ZNF438, ZNF496, ZNF592, ZNF697, ZNF71, ZNF862, ZNHIT2, ZSCAN25, ZYX, ZZZ3
